Paper: PMC8210851 (part 3 of 4)
Source: Rummagene, which extracts columns of genes from supplementary tables. Genes are given as human symbols even where the study used another organism, and not in the table's order.

Column: Data_Sheet_3.xlsx-S11-Unnamed_1
Caption: avoided during sampling. The demographic and clinical characteristics of the subjects were recorded in **Supplementary Tables 1**  Click here for additional data file
Genes (2359): A2M, A4GALT, AARD, AASS, ABCA2, ABCA3, ABCA4, ABCB4, ABCB9, ABCC2, ABCC8, ABCD2, ABHD17C, ABHD5, ABTB3, ACACA, ACADL, ACAT1, ACAT2, ACER2, ACKR3, ACOX2, ACP3, ACRBP, ACSM3, ACTA2, ACTG2, ACTN1, ACTR3C, ACVRL1, ACYP1, ADA, ADAM11, ADAM19, ADAM22, ADAM28, ADAM33, ADAMTS10, ADAMTS14, ADAMTS4, ADAMTS6, ADAMTS8, ADAMTS9, ADAMTSL1, ADAMTSL5, ADARB2, ADCY2, ADCY3, ADCY5, ADCY8, ADCY9, ADD2, ADGRA2, ADGRB1, ADGRB2, ADGRD1, ADGRE1, ADGRF4, ADGRF5, ADGRG2, ADGRG3, ADGRL2, ADGRL3, ADGRV1, ADH1B, ADH1C, ADHFE1, ADIPOR2, ADM5, ADORA1, ADRA1A, ADRA1B, ADRA2A, ADRA2B, ADRB1, ADRB2, ADSS1, AEN, AFAP1L2, AFF2, AFF3, AFMID, AGAP2, AGER, AGPAT2, AGT, AGTR1, AGTR2, AHNAK2, AIM2, AJM1, AJUBA, AK8, AKAP13, AKAP19, AKR1C3, AKR7A3, ALCAM, ALDH18A1, ALDH1A3, ALDH1B1, ALDH1L1, ALDH3A1, ALOX15, ALOX15B, ALOX5AP, ALPL, AMDHD1, AMN, AMOTL2, ANG, ANGPT2, ANGPTL5, ANGPTL6, ANGPTL7, ANKDD1A, ANKRD1, ANKRD13B, ANKRD2, ANKRD29, ANKRD34A, ANKRD35, ANKRD36C, ANKRD37, ANKRD53, ANKS1A, ANKS1B, ANO5, ANOS1, ANTXR1, ANXA8, AOC1, AOC3, AOPEP, AP1M2, AP5B1, APBA1, APCDD1, APLNR, APOA1, APOBEC3B, APOBEC3D, APOBEC3F, APOBEC3G, APOBEC3H, APOH, APOLD1, AQP4, AR, ARAP2, AREG, ARFGEF3, ARG1, ARHGAP1, ARHGAP15, ARHGAP22, ARHGAP31, ARHGAP44, ARHGAP6, ARHGEF10, ARHGEF10L, ARHGEF25, ARHGEF26, ARHGEF35, ARHGEF37, ARID3A, ARID5A, ARK2C, ARL4C, ARMC9, ARMH4, ARRB1, ARRDC2, ARSI, ARSL, ARTN, ASAH1, ASB2, ASB4, ASGR2, ASIC1, ASIC4, ASPA, ASPHD1, ASPHD2, ASTN1, ASTN2, ASXL3, ATL1, ATOH8, ATP11A, ATP13A5, ATP1A1, ATP1A2, ATP6V1B1, ATP6V1G2, ATP8A1, ATP8A2, AVPR1A, AVPR2, AZIN2, B3GALNT1, B3GNT3, B3GNT7, B3GNT8, B3GNT9, B4GALNT1, B4GALNT4, B4GALT2, BACE2, BAIAP2, BAIAP2L2, BBS10, BCAR3, BCAS4, BDKRB1, BDKRB2, BDNF, BEGAIN, BEND5, BEND6, BEND7, BEX1, BEX2, BEX5, BFAR, BHLHA15, BHLHE40, BHLHE41, BHMT2, BICC1, BIN2, BIRC3, BKGD, BMAL1, BMAL2, BMERB1, BMP2, BMP3, BMP4, BMP5, BMP7, BMPR1B, BMPR2, BNC1, BNIP3, BPIFA1, BRI3, BRINP1, BRINP3, BRSK1, BSPRY, BTBD16, BTC, BTG2, BTNL8, BTNL9, BUB1, C10orf67, C11orf52, C11orf96, C12orf75, C14orf180, C15orf61, C16orf54, C17orf107, C17orf58, C19orf38, C1QB, C1QTNF2, C1QTNF5, C1QTNF6, C1QTNF7, C1QTNF9, C1orf116, C1orf162, C1orf198, C1orf210, C2, C2CD4A, C2CD4B, C3orf18, C3orf52, C3orf70, C3orf80, C4BPA, C5, C6, C6orf141, C9orf152, CA11, CA2, CA4, CABP1, CABYR, CACNA1C, CACNA1D, CACNA1G, CACNA2D2, CACNA2D3, CACNB3, CACNG4, CADM1, CADPS, CALB2, CALCOCO2, CALML4, CAMK1D, CAND2, CAP2, CAPN11, CAPN5, CAPN6, CARD11, CARD14, CARNS1, CASKIN2, CASQ1, CASQ2, CASZ1, CAV1, CAV3, CBARP, CBLN3, CBR3, CBS, CC2D2B, CCDC102A, CCDC110, CCDC136, CCDC141, CCDC152, CCDC178, CCDC183, CCDC184, CCDC28B, CCDC3, CCDC34, CCDC68, CCDC8, CCDC9B, CCIN, CCL13, CCL14, CCL15, CCL16, CCL17, CCL18, CCL2, CCL21, CCL26, CCL8, CCNB1IP1, CCNB3, CCND2, CCND3, CCNE1, CCNJL, CCR4, CCR6, CCR7, CD163L1, CD177, CD1A, CD1C, CD1E, CD200, CD200R1, CD207, CD274, CD276, CD28, CD300E, CD300LF, CD34, CD4, CD55, CD6, CD69, CD74, CD83, CDC14B, CDC42BPG, CDH1, CDH15, CDH19, CDH2, CDH24, CDH3, CDH6, CDHR1, CDK15, CDKL1, CDKL2, CDKL5, CDKN1A, CDKN2A, CDKN2B, CDKN2D, CDON, CDRT4, CEACAM3, CEACAM4, CEACAM6, CEBPA, CEBPG, CECR2, CELSR2, CEMIP2, CEP128, CEP68, CERS2, CFAP210, CFAP69, CFB, CFD, CFLAR, CFP, CFTR, CGN, CGNL1, CH25H, CHAC2, CHADL, CHD3, CHEK2, CHML, CHN1, CHODL, CHP1, CHPF, CHRD, CHRFAM7A, CHRM1, CHRM2, CHRNE, CHSY1, CHSY3, CIB2, CIMAP1C, CISH, CITED2, CKMT1A, CKMT1B, CLCN4, CLCN5, CLCNKB, CLDN1, CLDN18, CLDN2, CLDN4, CLDN5, CLDN7, CLEC10A, CLEC12A, CLEC12B, CLEC4D, CLEC4F, CLEC4G, CLEC4M, CLEC9A, CLIC3, CLIC5, CLIC6, CLIP3, CLMB, CLN3, CLSTN1, CLSTN2, CLSTN3, CLU, CMPK2, CMTM8, CNFN, CNIH4, CNN1, CNPY4, CNR2, CNTFR, CNTN1, CNTN3, CNTNAP1, CNTROB, COBL, COBLL1, COCH, COL16A1, COL17A1, COL18A1, COL22A1, COL25A1, COL27A1, COL4A3, COL4A6, COL5A3, COL6A1, COL6A2, COL8A2, COL9A2, COL9A3, COLEC10, COLEC11, COLQ, COMTD1, CORO2B, CORO6, COXFA4L2, COXFA4L3, CP, CPA3, CPAMD8, CPEB1, CPED1, CPLX1, CPNE4, CPT1C, CRABP2, CRACD, CRACR2A, CRB3, CRHBP, CRIP1, CRIP2, CRIP3, CRISPLD1, CRLF1, CRLF2, CROT, CRTAC1, CSF1, CSF2, CSF3R, CSGALNACT1, CSRNP3, CST5, CST6, CTAGE8, CTH, CTNNBIP1, CTSE, CTSH, CUBN, CXADR, CXCL1, CXCL10, CXCL2, CXCL3, CXCL6, CXCL8, CXCL9, CXCR1, CXCR2, CXXC5, CXorf65, CYB5A, CYGB, CYP11A1, CYP21A2, CYP24A1, CYP27C1, CYP2E1, CYP46A1, CYP4B1, CYP4F3, CYP4Z1, CYS1, CYSLTR1, CYSLTR2, CYSTM1, CYTL1, DACT1, DACT3, DAPK2, DBN1, DCDC2, DCLK2, DCPH1, DCXR, DDAH1, DDB2, DDIT4L, DDO, DEF6, DEFA1, DEFA3, DENND2A, DENND3, DEPDC7, DERA, DES, DESI2, DGCR6, DGKA, DGKD, DHCR24, DHCR7, DIAPH3, DIRAS3, DISP1, DLC1, DLEU7, DLGAP1, DLL1, DMD, DMGDH, DNA2, DNAH17, DNAJB5, DNAJC12, DNAJC6, DNM1, DNM2, DNM3, DOC2B, DOCK10, DOCK3, DOCK4, DOCK5, DOCK9, DOT1L, DPF3, DPY19L2, DPYSL3, DPYSL4, DRAM1, DSC3, DUOXA1, DUSP10, DUSP14, DUSP15, DUSP4, DUSP5, DUSP7, DYNC1I1, DZIP1, EBF1, EBF2, EBF3, EBP, ECE2, ECHDC3, ECRG4, EDA2R, EDARADD, EDNRA, EEIG2, EFCAB11, EFEMP2, EFNA1, EFNA5, EFNB1, EFNB2, EFNB3, EFR3B, EFS, EGF, EGFLAM, EGFR, EGR1, EGR2, EGR3, EIF4EBP3, ELAPOR2, ELMOD1, ELOVL4, ELOVL6, EMID1, EML1, EML6, EMP2, ENAH, ENC1, ENDOU, ENOX1, ENPP2, ENPP3, ENPP4, ENTPD1, ENTPD2, ENTREP2, EPAS1, EPB41, EPB41L5, EPCAM, EPDR1, EPHA10, EPHA2, EPHA7, EPHB1, EPHB3, EPHX4, EPS8L1, ERAP2, ERBB3, EREG, ERF, ERG28, ERRFI1, ERVMER34-1, ESAM, ESR1, ESR2, ESRP2, ESYT3, ETV1, ETV5, EVA1A, EVL, EVPL, EXO1, EXOC3L1, EXOC3L2, EXPH5, EYA2, F11, F12, F2RL3, F5, FADS1, FAH, FAIM2, FAM107A, FAM110D, FAM111B, FAM13C, FAM153A, FAM162B, FAM167A, FAM169A, FAM171A1, FAM171A2, FAM171B, FAM174B, FAM177A1, FAM222A, FAM229B, FAM81A, FAM89A, FAM90A1, FASN, FAT1, FAXDC2, FBLN1, FBLN5, FBN2, FBXL16, FBXL22, FBXO16, FBXO39, FBXO41, FCGBP, FCRL3, FDFT1, FDXR, FERMT1, FFAR2, FGD1, FGD2, FGD4, FGF1, FGF11, FGF13, FGF14, FGF18, FGFBP2, FGFR4, FGR, FHDC1, FHIP1A, FIBCD1, FIBIN, FJX1, FKBP11, FKBP1B, FLCN, FLNC, FLT1, FLT3, FLVCR2, FMN1, FMNL2, FMO2, FMO3, FMO5, FNBP1L, FNDC5, FOLH1, FOLR3, FOSB, FOSL1, FOSL2, FOXA2, FOXC1, FOXC2, FOXD2, FOXF1, FOXL1, FPGT-TNNI3K, FPR1, FPR2, FRAT2, FREM1, FREM2, FRMD5, FRMD6, FRMPD3, FSCN1, FSD1, FST, FSTL3, FURIN, FUT1, FUT8, FXYD1, FZD4, FZD5, FZD8, G0S2, GAB1, GAB2, GABRD, GABRP, GABRR2, GADD45A, GAL3ST1, GAL3ST4, GALE, GALK1, GALNT13, GALNT14, GALNT18, GALNT5, GALNT6, GAMT, GANC, GAP43, GAREM2, GARIN5A, GARNL3, GATA2, GATA5, GATM, GBP1, GBP4, GCA, GCKR, GCLM, GCNT3, GCOM1, GCSAM, GCSAML, GDF11, GDF15, GDF5, GDF6, GDF7, GEN1, GFOD1, GFRA1, GGN, GGTLC1, GGTLC3, GIMAP5, GIMAP8, GINS1, GINS2, GJB3, GK, GKN2, GLB1L, GLDC, GLDN, GLI1, GLI3, GLO1, GLOD5, GLP1R, GLP2R, GLUL, GMDS, GNAL, GNAO1, GNAZ, GNB3, GNB5, GNG2, GNLY, GNMT, GOLGA7B, GOLM1, GOLT1A, GP1BA, GP6, GPAT2, GPC1, GPC2, GPC5, GPD1L, GPER1, GPM6A, GPM6B, GPR132, GPR153, GPR156, GPR161, GPR173, GPR174, GPR176, GPR37, GPR39, GPR4, GPR55, GPR85, GPRASP1, GPRC5A, GPRIN2, GPX2, GPX3, GRAMD2A, GRB7, GREM2, GRIA1, GRIA3, GRID1, GRIK5, GRIP1, GRK5, GRM2, GRPEL2, GSAP, GSDMC, GSN, GSTA4, GTF2IRD1, GTSF1, GUCY1A1, GXYLT2, GYG2, GZMM, H1-2, H2AC19, H2AC25, H2AC8, H2BC5, HAAO, HACD1, HACD2, HAGH, HAGHL, HAL, HAPLN4, HAS2, HBA1, HBA2, HCAR1, HDAC9, HDC, HECW2, HELLS, HEMGN, HERC3, HES4, HES6, HEY1, HGF, HHAT, HIC1, HIF3A, HIP1, HIPK2, HK2, HK3, HLA-DOA, HLA-DPA1, HLA-DPB1, HLA-DQB2, HMCN2, HMGB3, HMGCR, HMGCS1, HMOX1, HMSD, HNF1B, HOGA1, HOMER3, HOOK1, HOPX, HOXA1, HOXA3, HOXA7, HOXC6, HOXD4, HOXD8, HOXD9, HPCAL1, HPCAL4, HPD, HPGD, HPN, HPR, HPSE2, HR, HRH1, HS3ST1, HS3ST3A1, HS6ST2, HSBP1L1, HSD11B2, HSD17B4, HSD17B6, HSD3B7, HSH2D, HSPA12A, HSPA4L, HSPB1, HSPB3, HSPB6, HSPB7, HTATIP2, HTR1F, HTRA3, HYAL1, HYAL2, ICAM5, ICOSLG, ID1, IDI1, IER2, IER3, IER5L, IFITM10, IGF2BP2, IGFALS, IGFBP2, IGFBP6, IGFBPL1, IGSF21, IGSF3, IGSF9, IGSF9B, IHH, IHO1, IKBKE, IL12RB2, IL13RA2, IL15RA, IL17RE, IL18R1, IL18RAP, IL1B, IL1R2, IL1RN, IL20RA, IL23A, IL2RA, IL2RG, IL33, IL33R, IL34, IL36R, IL4I1, IL6, IL6R, IL7, IL9R, IMPA2, INAVA, INHBB, INMT, INPP5D, INPP5K, INSIG1, INSYN1, IP6K3, IQCN, IQSEC3, IQUB, IRAG2, IRAK2, IRAK3, IRF4, IRS2, IRX1, ISYNA1, ITGA10, ITGA2B, ITGA7, ITGA9, ITGB1BP2, ITGB4, ITGB7, ITGB8, ITIH3, ITIH5, ITLN2, ITPKA, ITPRID2, ITPRIPL1, ITSN2, IYD, IZUMO1, JAG2, JAKMIP3, JAM2, JPH1, JPH4, JUNB, KANK3, KANSL1L, KATNAL2, KCNA3, KCNA4, KCNA5, KCNB1, KCND1, KCND3, KCNE1, KCNH2, KCNH8, KCNIP3, KCNJ11, KCNJ14, KCNJ16, KCNK7, KCNMA1, KCNMB1, KCNMB4, KCNN2, KCNN3, KCNN4, KCNQ3, KCNQ4, KCNQ5, KCNS1, KCTD14, KCTD17, KDELR3, KDF1, KDM6B, KDR, KEL, KHDRBS2, KHDRBS3, KIAA1549, KIAA1755, KIF12, KIF1C, KIF26A, KIF3C, KIF4A, KIF5A, KIT, KL, KLC3, KLF12, KLF13, KLF15, KLF9, KLHDC7B, KLHDC8A, KLHL13, KLHL14, KLHL2, KLHL24, KLHL3, KLHL30, KLHL33, KLHL41, KLLN, KLRC4-KLRK1, KLRG2, KNDC1, KNSTRN, KRT13, KRT17, KRT5, KRT6A, KRT7, L1CAM, L3MBTL4, LAG3, LAMA3, LAMC2, LAMC3, LAMP3, LANCL3, LCA5, LCK, LCN6, LDB3, LDHD, LDLR, LDLRAD2, LDLRAD3, LDLRAD4, LDOC1, LEAP2, LEFTY2, LFNG, LGALS2, LGR4, LGR6, LHX6, LIF, LILRA1, LILRA6, LILRB2, LILRB3, LIMCH1, LIMD1, LIMD2, LIMS2, LIN7A, LINGO1, LMCD1, LMO3, LMO7, LMOD1, LMOD3, LMTK2, LNP1, LNX2, LONRF3, LOXL2, LOXL3, LOXL4, LPCAT1, LPCAT3, LPIN1, LPL, LRATD2, LRFN5, LRIG3, LRP2, LRRC17, LRRC25, LRRC31, LRRC4, LRRC4B, LRRC66, LRRK1, LRRK2, LRRN1, LRRN2, LRRN3, LRRN4, LRRN4CL, LSMEM1, LSP1, LSS, LTA, LTB, LTBP1, LTBP3, LTC4S, LTK, LURAP1, LURAP1L, LXN, LYPD3, LYPD6, LYSMD4, LZTS1, MAB21L4, MACIR, MACROD2, MACROH2A2, MAGED1, MAGED4, MAGED4B, MAGI3, MAL2, MALRD1, MAMSTR, MAN1C1, MAN2A2, MAOA, MAOB, MAP1A, MAP1B, MAP2, MAP2K6, MAP3K14, MAP3K6, MAP3K7CL, MAP4K2, MAPK13, MAPK4, MAPK8IP1, MAPK8IP2, MARCKSL1, MARK1, MASP1, MATCAP1, MATN3, MBIP, MC1R, MCAM, MCHR1, MCOLN3, MDFI, MDGA1, MDK, MEF2C, MEFV, MEGF9, METTL24, MEX3A, MFAP3L, MFAP4, MFSD2A, MFSD6, MGAM, MGARP, MGAT4A, MGLL, MGST1, MICAL2, MICAL3, MICALL2, MID1IP1, MIER2, MINAR1, MKNK2, MKX, MLLT11, MMEL1, MMP1, MMP17, MMP24, MMP25, MMP3, MMP8, MOV10L1, MPO, MPP2, MPP3, MPP7, MPST, MRC1, MRC2, MRGPRF, MRO, MROH7, MRPL14, MS4A15, MS4A2, MSH4, MSLN, MSMO1, MSTN, MSX1, MT1F, MT1G, MTCL3, MTHFD1L, MTHFS, MTRR, MUC1, MUC15, MUC16, MUC20, MUCL3, MUSTN1, MX2, MYBPC3, MYBPHL, MYEOV, MYH11, MYH14, MYL4, MYL6B, MYL9, MYLIP, MYO18A, MYO7B, MYOC, MYOCD, MYOM1, MYOM2, MYOZ1, MYOZ2, MYOZ3, MYRF, MYRIP, MYZAP, NAALAD2, NAALADL2, NAGS, NAIP, NAP1L2, NAP1L3, NAP1L5, NAPSA, NBEAL2, NBL1, NBPF1, NBPF3, NCAM1, NCMAP, NCR1, NCR3LG1, NCS1, NDC80, NDRG4, NEDD4L, NELL2, NET1, NETO2, NEURL1B, NFASC, NFATC2, NFATC4, NFE2, NFIA, NFIB, NFKBIA, NFKBID, NFKBIE, NGEF, NHERF2, NHS, NIBAN1, NIBAN3, NICOL1, NIM1K, NIPAL4, NIPSNAP3B, NKAPL, NKD1, NKX2-1, NLGN1, NLGN2, NLGN3, NLGN4Y, NLRC3, NLRC4, NLRP12, NLRP6, NMNAT2, NOS1, NOS2, NOTCH4, NOVA1, NOVA2, NPAS4, NPC1, NPIPB9, NPNT, NPR1, NPR3, NPTX2, NPTXR, NR0B2, NR4A1, NR4A3, NR5A2, NRARP, NREP, NRG1, NRG2, NRG3, NRG4, NRGN, NRIP2, NRIP3, NRTN, NRXN2, NSDHL, NT5E, NTF3, NTM, NTN1, NTRK1, NTRK3, NTS, NUDT10, NUDT16, NUP58, NUPR1, NXF3, NYAP1, NYNRIN, OBSCN, OCA2, OCLN, OLFM1, OLFM4, OLFML3, OPHN1, OPLAH, OSBPL10, OSGIN1, OSGIN2, OSM, OTUD7B, OTULINL, OVCH2, OXCT2, OXER1, OXTR, P2RX2, P2RY1, P2RY10, P2RY6, P3H2, PABPC4L, PACSIN3, PADI4, PAK3, PAK4, PALMD, PANK1, PAPPA, PAPPA2, PAPSS2, PAQR5, PAQR7, PARD3, PARD6B, PARD6G, PAX5, PBX3, PBXIP1, PCDH1, PCDH12, PCDH18, PCDH19, PCDH9, PCDHA10, PCDHA12, PCDHA3, PCDHA6, PCDHA7, PCDHAC1, PCDHAC2, PCDHB13, PCDHB14, PCDHB2, PCDHB5, PCDHB6, PCDHB8, PCDHGA5, PCK2, PCP2, PCSK1, PCSK1N, PCTP, PDCD1, PDCD4, PDE2A, PDE4B, PDE5A, PDE6G, PDE7B, PDE9A, PDGFRB, PDIA2, PDK4, PDLIM3, PDLIM4, PDLIM7, PDP2, PDZD2, PDZD4, PDZRN4, PEBP4, PECAM1, PENK, PER2, PF4, PFKFB2, PFKP, PFN2, PGC, PGCKA1, PGD, PGF, PGM2L1, PGM5, PGR, PHACTR1, PHACTR3, PHC2, PHETA1, PHF24, PHLDA2, PHLDA3, PHLDB3, PI15, PI16, PI3, PID1, PIEZO2, PIF1, PIGA, PIK3C2A, PIK3CG, PIK3R6, PIM2, PINLYP, PIP5K1B, PIPOX, PIR, PITPNM2, PKD1L1, PKDCC, PKHD1L1, PKIB, PKN1, PKP1, PKP2, PKP3, PLA2G10, PLA2G12B, PLA2G1B, PLA2G2A, PLA2G4E, PLA2G4F, PLA2G5, PLA2R1, PLAAT3, PLAAT5, PLAC9, PLAG1, PLAT, PLAU, PLAUR, PLCB4, PLCD4, PLCH2, PLCXD1, PLD2, PLD4, PLEK2, PLEKHA4, PLEKHA6, PLEKHD1, PLEKHG5, PLEKHM3, PLEKHN1, PLIN2, PLIN3, PLK2, PLK3, PLLP, PLN, PLPP7, PLPPR1, PLPPR4, PLS1, PLXDC1, PLXNB3, PM20D1, PMEPA1, PMM1, PNKD, PNMA1, PNMA3, PNMT, PNPLA3, PODXL2, POGK, POLR3H, PON2, PON3, POU2F3, PPA1, PPEF1, PPFIA2, PPFIA4, PPIC, PPL, PPM1J, PPP1R12B, PPP1R14A, PPP1R16B, PPP1R1B, PPP1R26, PPP2R5A, PPP4R4, PRDM16, PRDM8, PRELP, PRG2, PRG4, PRIMA1, PRKAA2, PRKCD, PRKCE, PRKCQ, PRKCZ, PRKG2, PROB1, PROK2, PROSER2, PROX1, PRPH2, PRR15L, PRR16, PRR19, PRR29, PRR5, PRRG3, PRRT1, PRSS16, PRSS35, PRSS8, PRTFDC1, PRUNE2, PRX, PSD3, PSORS1C1, PTCHD1, PTCRA, PTGDR2, PTGER3, PTGER4, PTGES, PTGES3L, PTGES3L-AARSD1, PTHLH, PTP4A3, PTPN1, PTPN12, PTPN21, PTPN5, PTPN7, PTPRB, PTPRCAP, PTPRM, PTPRN2, PTPRQ, PTPRZ1, PURG, PVR, PXDNL, PXMP2, PYGM, QDPR, QKI, RAB25, RAB26, RAB30, RAB37, RAB3A, RAB44, RAB6B, RAB7B, RAB9B, RAD1, RADIL, RAET1E, RAET1G, RALA, RALGPS2, RAMP3, RANBP17, RAP1GAP, RAPGEF4, RAPGEF5, RASA4, RASA4B, RASEF, RASL10B, RASL11A, RASL12, RASSF8, RBKS, RBM11, RBM20, RBM24, RBM38, RBM47, RBMS2, RBP1, RBP5, RBP7, RBPMS2, RCAN1, RCAN2, RCN3, RCOR1, RCOR2, RCVRN, RDH5, REEP1, REEP2, RELB, REM1, RENBP, REPS2, RERG, RFTN2, RGCC, RGL4, RGMA, RGPD1, RGPD2, RGPD3, RGS10, RGS11, RGS13, RGS18, RGS5, RGS7BP, RGS9, RHBDL3, RHNO1, RHOBTB2, RHOD, RHOF, RIMKLA, RIMS4, RIN1, RMI2, RNASE2, RND2, RNF112, RNF122, RNF133, RNF144B, RNF148, RNF150, RNF182, RNF207, ROR1, RORC, ROS1, RPGR, RPGRIP1L, RPH3AL, RPL17-C18orf32, RPS6KA1, RPS6KA2, RRAD, RRAGD, RRAS2, RTN4RL1, RTN4RL2, RTP5, RUNDC3B, RUNX1, RUNX3, RXFP1, RXRG, RYR3, S100A12, S100A2, S100A8, S100B, S1PR3, SAA2, SACK1A, SACK1D, SALL4, SAMD10, SAMD11, SAMD13, SAPCD1, SASH1, SBSPON, SC5D, SCAI, SCAMP5, SCAND3, SCARA5, SCD, SCEL, SCGB3A1, SCN1A, SCN1B, SCN2B, SCN4B, SCN7A, SCNN1A, SCNN1D, SCO2, SCUBE2, SDC4, SDCBP2, SDR16C5, SDSL, SEC14L1, SEC14L2, SEC14L6, SEC16B, SECISBP2L, SEMA3D, SEMA3F, SEMA4C, SEMA6A, SEMA6B, SERHL2, SERPINA5, SERPINB2, SERPINF1, SERPINF2, SERTAD4, SERTM1, SESN3, SESTD1, SFTA2, SFTPA1, SFTPA2, SFTPB, SFTPD, SGCA, SH2D1A, SH2D1B, SH2D2A, SH2D3C, SH2D4A, SH3BGR, SH3BP5, SH3D19, SH3GL2, SH3PXD2A, SHANK2, SHC1, SHC4, SHE, SHF, SHISAL2A, SHMT1, SHROOM2, SHTN1, SIDT1, SIGLEC10, SIGLEC11, SIGLEC5, SIGLEC6, SIGLEC8, SIGLEC9, SIRAL2, SIRPB1, SIRPB2, SLC10A6, SLC15A2, SLC16A12, SLC16A9, SLC17A7, SLC17A9, SLC18A2, SLC19A3, SLC1A1, SLC1A2, SLC1A5, SLC22A16, SLC22A17, SLC22A3, SLC24A3, SLC24A4, SLC25A12, SLC25A18, SLC25A24, SLC25A5, SLC26A9, SLC27A3, SLC2A1, SLC2A12, SLC2A13, SLC2A4, SLC34A2, SLC35F1, SLC35F2, SLC38A11, SLC38A4, SLC39A4, SLC3A2, SLC46A2, SLC4A3, SLC4A5, SLC52A3, SLC5A8, SLC5A9, SLC6A1, SLC6A14, SLC6A4, SLC7A11, SLC7A5, SLC7A7, SLC7A9, SLCO2A1, SLCO4A1, SLCO4C1, SLFNL1, SLIT2, SLIT3, SLITRK3, SLPI, SMAD6, SMIM1, SMIM10L2A, SMO, SMOC1, SMOX, SMTN, SMTNL2, SNCAIP, SNCG, SNED1, SNTB1, SNTG2, SNX22, SNX25, SNX30, SNX32, SOBP, SOCS1, SOCS3, SORT1, SOWAHD, SOX13, SOX15, SOX4, SOX8, SP6, SPATA20, SPATC1L, SPEG, SPESP1, SPIB, SPINK1, SPINK5, SPIRE1, SPNS3, SPOCK2, SPRED3, SPRING1, SPRY1, SPRY2, SPRY4, SPRYD7, SPTBN1, SPTBN2, SPTSSA, SQLE, SREBF2, SRL, SRXN1, SSH2, ST20-MTHFS, ST6GAL2, ST7, STAC2, STAMBPL1, STAP1, STARD13, STARD3NL, STARD4, STARD5, STARD8, STEAP3, STEAP4, STK26, STK32B, STK38L, STRA6, STRADB, STRIP2, STX11, STX12, STX1B, STX3, STXBP2, STYK1, SULT1A2, SULT1B1, SULT1C4, SULT1E1, SULT2B1, SUN2, SUSD2, SUSD5, SV2A, SYCP2L, SYN2, SYN3, SYNJ2, SYT1, SYT15, SYT3, SYTL2, SYTL4, SYTL5, TACC2, TACR2, TACSTD2, TAF5, TAGLN, TAL1, TALDO1, TANC2, TAS1R3, TAS2R5, TBC1D24, TBC1D8, TBCE, TBX3, TC2N, TCAP, TCEAL5, TCEAL7, TCF15, TCF21, TCF7, TDO2, TDRD9, TEAD4, TEDC1, TEKT3, TENM1, TENM4, TENT5B, TENT5C, TES, TESC, TESPA1, TF, TFCP2L1, TFPI, TGFB3, TGFBI, TGFBR3, THBS3, THBS4, THNSL2, THPO, THSD7B, TIFAB, TIGD3, TIMP3, TJP1, TJP2, TKT, TLCD4-RWDD3, TLR2, TLR4, TLR7, TLR8, TLR9, TM4SF18, TM6SF1, TMEM100, TMEM106C, TMEM116, TMEM121, TMEM125, TMEM132C, TMEM139, TMEM14A, TMEM150B, TMEM150C, TMEM156, TMEM163, TMEM164, TMEM182, TMEM192, TMEM204, TMEM217, TMEM229B, TMEM233, TMEM236, TMEM238, TMEM243, TMEM245, TMEM26, TMEM265, TMEM266, TMEM273, TMEM38A, TMEM41A, TMEM41B, TMEM53, TMEM59L, TMEM63C, TMEM64, TMEM88, TMEM97, TMEM98, TMIGD2, TMPRSS2, TMPRSS6, TMSB15A, TMSB15B, TMSB4Y, TMTC1, TNC, TNF, TNFAIP3, TNFAIP6, TNFRSF10B, TNFRSF10C, TNFRSF10D, TNFRSF11A, TNFRSF18, TNFRSF19, TNFRSF21, TNFRSF25, TNFRSF4, TNFRSF6B, TNFRSF9, TNFSF13B, TNFSF4, TNIP3, TNN, TNNC1, TNNC2, TNNI3K, TNS4, TNXB, TOR4A, TOX, TOX2, TP53INP2, TPBG, TPD52L1, TPM2, TPSAB1, TPSB2, TPSD1, TPSG1, TPST2, TRABD2B, TRAF3, TRANK1, TRAT1, TRERF1, TREX2, TRIB1, TRIB3, TRIM29, TRIM46, TRIM47, TRIM55, TRIM58, TRIM6, TRIM71, TRIM9, TRO, TRPC1, TRPC3, TRPM6, TRPV3, TRPV6, TSHZ3, TSPAN11, TSPAN14, TSPAN33, TSTD1, TTC39C, TTC8, TUB, TUBA1A, TUBB1, TUBB3, TUFT1, TVP23A, TXK, TXLNB, TXNRD1, UBD, UBQLNL, UBTD1, UGCG, UHRF1, ULBP1, ULBP2, UNC13A, UNC13B, UNC5C, UPB1, UPK3B, USP13, USP2, USP53, USP54, VASH1, VASH2, VAT1L, VEPH1, VGLL3, VIP, VIPR1, VIPR2, VIT, VKORC1L1, VLDLR, VMO1, VNN2, VSIG10, VSIG2, VSIG4, VTN, VWA1, VWA5A, VWCE, VWDE, VXN, WASF3, WDR86, WDSUB1, WFDC1, WFDC2, WFS1, WIPF3, WNT10A, WNT10B, WNT11, WNT3, WNT3A, WNT4, WNT5B, WNT7A, WNT9A, WSCD2, WWC1, WWC2, WWC3, XDH, XG, XKRX, XPOT, XRCC3, YARS1, ZAP70, ZBED2, ZBP1, ZBTB12, ZBTB16, ZBTB32, ZBTB42, ZBTB7C, ZC2HC1C, ZC3H12C, ZC3H12D, ZCCHC24, ZFP69B, ZFP92, ZFTA, ZG16B, ZNF10, ZNF154, ZNF215, ZNF233, ZNF300, ZNF385B, ZNF385D, ZNF436, ZNF469, ZNF57, ZNF676, ZNF683, ZNF697, ZNF727, ZNF843, ZNF846, ZRANB3

Column: Data_Sheet_3.xlsx-S11-Unnamed_2
Caption: avoided during sampling. The demographic and clinical characteristics of the subjects were recorded in **Supplementary Tables 1**  Click here for additional data file
Genes (930): ABCA8, ABHD13, ABL1, ABRAXAS1, ACAD8, ACE, ACOT2, ACTR3, ADAM10, ADH4, ADI1, ADSS2, AFTPH, AGFG1, AGR3, AIFM2, AKAP1, AKAP10, AKAP12, AKAP7, AKAP9, AKNAD1, ALDH1A1, ALDH5A1, ALG11, ALG13, AMN1, AMY1A, AMY2A, AMY2B, AMZ2, ANGPTL1, ANKRD22, ANKRD27, ANKRD44, ANP32A, ANXA4, AP1S3, APH1A, APLP2, APPL1, AQR, ARFGEF1, ARHGAP12, ARHGAP18, ARHGAP42, ARL13B, ARL4A, ARL5B, ARL6, ARMC8, ARMCX1, ARPP19, ARRDC4, ARRDC5, ARSB, AS3MT, ASAP2, ASB16, ASPH, ATAD1, ATF1, ATF4, ATF7IP2, ATG2B, ATG3, ATMIN, ATP11B, ATP1B3, ATP2B1, ATP2C1, ATXN1, ATXN10, AZIN1, B4GALT6, BBS7, BCAS2, BCL2A1, BCLAF1, BDH2, BLZF1, BMF, BMP2K, BMP8B, BNIP3L, BOLA2, BPGM, BRMS1L, BTG3, BTRC, BUB3, BZW1, C1D, CA3, CACNA1I, CALD1, CAPZA1, CARD16, CARD6, CARS1, CASP6, CAST, CATSPER2, CBLL1, CBY1, CCAR1, CCDC102B, CCDC121, CCDC50, CCDC82, CCDC90B, CCDC91, CCN5, CCNG1, CCNH, CCNJ, CCNL1, CD1B, CD44, CD46, CD47, CDC37L1, CDKN1B, CENPQ, CEP57, CEP63, CES1, CES2, CHD1, CHD6, CHN2, CHRNA1, CKAP2, CLCC1, CLEC7A, CLIC4, CLK1, CLTC, CLTRN, CLUL1, CMPK1, CNBP, CNTNAP2, COG3, COL21A1, COMMD8, COPS2, CORIN, CPEB3, CPNE1, CPOX, CPPED1, CRCP, CREB5, CREBBP, CREBL2, CRY1, CSNK1A1, CTAGE6, CTNNB1, CTR9, CUL4A, CUTA, CWC22, CYFIP2, CYRIB, DAAM1, DACH1, DBR1, DCAF6, DCLRE1C, DCTN4, DCTN6, DCUN1D2, DDHD1, DDX17, DDX20, DDX3X, DDX51, DDX59, DEK, DENND11, DENND4A, DENND4C, DENR, DHFR2, DMXL1, DNAJB14, DNAJC1, DNAJC10, DNAJC2, DNAJC25-GNG10, DNASE2B, DNM1L, DNTTIP2, DPP4, DTL, DTWD1, DTWD2, DUSP11, DUSP6, DYNC1LI1, DYNLT3, EAPP, EBAG9, ECT2, EDEM3, EED, EEF1B2, EFCAB7, EGLN3, EHD2, EID2B, EIF1AD, EIF1AX, EIF2AK4, EIF3A, EIF3C, EIF3M, EIF4E, EIF5A2, ELOVL5, ELOVL7, ENSA, EPB41L2, EPHB6, EPS8, ERGIC1, ERGIC2, ERI2, ERP44, ESCO1, ETAA1, ETF1, ETS1, EVI2B, EXOC8, EXOG, EXOSC10, EYA3, EYA4, FAHD2A, FAIM, FAM133B, FAM135A, FAM162A, FAM174A, FAM76A, FAS, FASTK, FBXL5, FBXO22, FBXO3, FBXO30, FBXO38, FBXO4, FBXO5, FCGR3A, FCRLB, FGF12, FGG, FKBP3, FLI1, FNDC3A, FRY, FXYD3, FYTTD1, FZD6, G3BP1, GABBR1, GADD45GIP1, GALNT1, GAR1, GAS2, GATA6, GBP3, GCC2, GCLC, GCNT1, GEMIN5, GET1, GGH, GGTLC2, GIMAP1, GIMAP2, GIMAP7, GKAP1, GLRX2, GLT8D1, GMNN, GNA13, GNAI1, GNG10, GNPDA2, GOLGA6B, GOLGA8A, GOLGA8B, GOLIM4, GPAM, GPBP1, GPBP1L1, GPD2, GPN3, GPR65, GRAMD1C, GRIPAP1, GRM8, GSTM4, GTF2H1, GTF2H2, GYPE, H2AJ, HAT1, HAUS6, HCCS, HCFC1R1, HDAC4, HEATR3, HECA, HECTD2, HERC4, HERPUD2, HEXD, HIGD1A, HINFP, HLA-G, HLCS, HMGB1, HMGCLL1, HMGN3, HNRNPA1L2, HNRNPH2, HNRNPU, HOMER1, HP, HSD11B1, HSD17B11, HSD17B14, HSPA1A, HSPA2, HSPA4, HSPE1, HYAL3, IBTK, ICA1, ID4, IDS, IER3IP1, IFT20, IFT74, IKBIP, IKBKB, IL16, IL1RAP, ILK, ING3, INTS8, IP6K2, IRAK4, IRF2, IRF6, ITGA6, ITGB1BP1, ITGB6, ITLN1, ITM2A, ITSN1, KBTBD6, KBTBD7, KCNK1, KCNS3, KCTD12, KIAA1586, KIF11, KITLG, KLF3, KLHDC10, KLHL28, KLHL29, KLHL6, KLHL7, KLK10, KPNA2, KRT27, KYAT3, LAMB1, LARGE1, LARP4, LCLAT1, LCOR, LEPR, LGALS3, LGALS8, LIG4, LIMS1, LIN7C, LPCAT2, LRRC40, LRRC59, LRRCC1, LSM5, LSM6, LY75, LYPLA1, LYSMD3, MAFF, MAGI2, MALT1, MAPK9, MAX, MBD4, MBLAC2, MBNL2, MBNL3, MBTD1, MCFD2, MCTS1, MDN1, MED13L, MED21, MED23, MEOX2, MET, METTL2B, METTL4, MEX3C, MFF, MIA3, MIGA1, MINDY2, MINPP1, MLF1, MMP9, MNAT1, MOCS1, MORC4, MOSPD1, MOSPD2, MPHOSPH10, MPHOSPH6, MPZL2, MRPL19, MRPL3, MRPL30, MRPL47, MRPL48, MSH2, MSL2, MSTO1, MTF2, MTMR12, MTMR6, MTUS1, MUC21, MYBL1, MYH3, MYNN, MYO18A, MYO3B, N4BP2, N4BP2L1, N4BP2L2, NAE1, NAP1L1, NAPEPLD, NBPF14, NCAM2, NCBP2, NCOA1, NCOR1, NCR3, NDUFA5, NEDD1, NFATC1, NFATC3, NIN, NKAP, NKX3-1, NLK, NLRP8, NMD3, NME2, NME7, NMUR2, NNT, NOAZFP, NOL8, NOP56, NPAS2, NPTN, NPY5R, NR1D2, NR2C1, NRCAM, NT5DC1, NTN4, NTNG1, NUBPL, NUDCD1, NUDCD2, NUDT15, NUDT21, NUP54, NUS1, NXNL1, NXT2, OAS1, OAS3, ODF2L, OMA1, OPA1, ORMDL1, OSBPL11, OSBPL2, OTC, OTUD1, OTUD6B, P2RY13, P2RY14, PABIR1, PABPC1, PABPC3, PAK1IP1, PALB2, PAPSS1, PARP15, PARP16, PATE2, PCDHB16, PCDHB9, PCGF6, PCNA, PDCD10, PDCD2L, PDE4DIP, PDE6A, PDE8A, PERP, PEX3, PFDN4, PGAM4, PGBD5, PGGT1B, PHAX, PHF14, PHF20L1, PHF3, PHKB, PHLDB2, PI4K2B, PIAS2, PIGH, PIGX, PIK3AP1, PIK3CA, PIK3R1, PKD2, PLA2G12A, PLA2G4A, PLAA, PLAGL1, PLCG1, PLCL1, PLEKHA5, PLEKHF2, PLEKHG1, PLOD2, PM20D2, PMAIP1, PMS1, PNPLA8, PNPT1, PNRC2, POGZ, POLH, POLI, POLK, POLR2J2, POLR2K, POLR3G, POT1, POTEE, PPA2, PPCS, PPHLN1, PPIG, PPIL3, PPM1B, PPM1K, PPP1CB, PPP1R12A, PPP1R15B, PPP3CA, PPP4R2, PRKAR1A, PRKCI, PRKDC, PRPF18, PRPF38A, PRPF39, PSAT1, PSG3, PSG9, PSMC6, PSMD10, PTBP2, PTGES3, PTGR2, PTMA, PTP4A1, PTPN2, PTPN22, PURA, PYROXD1, QRICH1, R3HDM1, RAB14, RAB33B, RAB6A, RABGEF1, RAD17, RAD54B, RANBP2, RANBP6, RANBP9, RANGRF, RAP1B, RASSF6, RAX2, RBBP4, RBBP6, RBM3, RBM39, RBM7, RBMS1, RDH11, RECK, RECQL, REL, RELL1, RERGL, RFESD, RFK, RFX2, RHOB, RHOBTB1, RHOJ, RIDA, RIF1, RIOX2, RIPOR3, RNASEH2B, RNF135, RNF149, RNF213, RNF214, RNPC3, RO60, ROCK1, RORA, RPL14, RPL23, RPL7, RPL9, RPLP1, RPN2, RPRML, RPS28, RPS6KA3, RPSA, RRM2B, RSPO1, RSRC2, RTEL1, RTN3, RTN4, RUFY2, RUNX1T1, S100A3, SAMD4A, SAMSN1, SAV1, SBDS, SEC24A, SEC24D, SELENOP, SEMA3B, SEMA5A, SENP6, SERAC1, SERF1A, SERINC3, SF3B1, SFPQ, SGCB, SH3KBP1, SH3YL1, SINHCAF, SKAP2, SKP2, SLBP, SLC12A2, SLC25A20, SLC25A32, SLC26A2, SLC2A14, SLC30A5, SLC35E1, SLC40A1, SLC45A4, SLC4A4, SLC5A1, SLC9A6, SLFN11, SLK, SLTM, SMAD5, SMARCA1, SMARCA5, SMARCD3, SMC3, SMN1, SMNDC1, SMPDL3A, SMPDL3B, SNAP23, SNAPC1, SNRNP35, SNRPE, SNRPN, SNURF, SNX10, SNX14, SNX7, SOCS4, SOX21, SOX7, SP110, SP3, SP4, SPAST, SPATA7, SPIN4, SPOCK1, SPOPL, SPTLC1, SPTLC3, SRPK2, SRPX2, STK17B, STX7, SUMO1, SUMO2, SYAP1, SYF2, TAF1D, TAF4B, TAF9, TANK, TAPT1, TATDN1, TBC1D9, TBX19, TCEA1, TCEAL9, TCP1, TDRD1, TEAD3, TERF1, TEX14, TGM2, THAP1, THUMPD1, THYN1, TIA1, TIPRL, TLR1, TLR3, TMCC1, TMEM106A, TMEM106B, TMEM107, TMEM128, TMEM167A, TMEM177, TMEM65, TMEM86A, TNFSF15, TOGARAM1, TOPORS, TPCN1, TPK1, TPP2, TPRKB, TRAPPC6B, TRIM13, TRIM5, TRMT11, TRMT6, TSC22D1, TSC22D2, TSEN15, TSLIG3A, TSN, TSNAX, TSPAN10, TSPAN6, TTC33, TTC9C, TUBA3D, TUBA4A, TUBD1, TUBE1, TUSC3, TWF1, TXNDC9, TXNL1, TYSND1, U2AF1, UAP1, UBA2, UBA6, UBASH3B, UBE2H, UBE2L3, UBE2W, UBE4A, UBFD1, UBLCP1, UEVLD, UFM1, UGP2, UQCRH, USP25, USP49, USP8, UTP23, UTP3, VAPA, VAPB, VEGFA, VEGFD, VEZT, VHL, VKORC1, VPS37A, VPS41, VRK2, WASHC4, WBP11, WDR33, WDR44, WDR74, WSB1, WSB2, WTAP, XAF1, XAGE1A, XAGE1B, XPO4, XRCC2, XRCC4, YES1, YIPF5, YRDC, YTHDC1, YWHAG, YY1, ZBTB11, ZBTB2, ZBTB8A, ZC3H11A, ZC3H6, ZC3H7A, ZCCHC10, ZCCHC12, ZFAND1, ZFAND6, ZFP1, ZFYVE16, ZNF101, ZNF124, ZNF14, ZNF140, ZNF181, ZNF222, ZNF223, ZNF226, ZNF23, ZNF254, ZNF280D, ZNF281, ZNF302, ZNF331, ZNF398, ZNF420, ZNF43, ZNF430, ZNF451, ZNF486, ZNF493, ZNF507, ZNF557, ZNF561, ZNF577, ZNF597, ZNF600, ZNF605, ZNF608, ZNF611, ZNF624, ZNF626, ZNF638, ZNF644, ZNF658, ZNF669, ZNF679, ZNF681, ZNF682, ZNF716, ZNF728, ZNF738, ZNF74, ZNF77, ZNF786, ZNF79, ZNF85, ZNG1A, ZNRF2, ZWILCH

Column: Data_Sheet_3.xlsx-S11-Unnamed_3
Caption: avoided during sampling. The demographic and clinical characteristics of the subjects were recorded in **Supplementary Tables 1**  Click here for additional data file
Genes (128): ABCC6, ADORA3, ANK3, APOE, BHLHE22, BLK, BLVRB, BTLA, CBLN4, CCL19, CD209, CD27, CD3D, CD3G, CD79A, CD79B, CD8A, CD96, CFH, CHIT1, CHRM3, CILP, CMKLR2, COL10A1, COL14A1, COMP, CPZ, CR2, CTSK, CXCL12, CXCL13, DHRS9, DLG2, DPYS, E2F1, EGFL7, FAM180A, FAP, FBXO32, FCGR2B, FCRL5, FCRLA, FKBP10, FNDC1, FRZB, FZD7, GALNT3, GAS1, GJB2, GLI2, GPR183, GREM1, GZMK, HHIP, HLA-DOB, HOXB7, HPGDS, HTR2B, HTRA4, IGF1, IL17RD, IRAG1, JSRP1, KCNJ5, KIF26B, LGI2, LUM, LY9, MATN2, MMP11, MMP19, MOXD1, MS4A1, MSC, MYADM, MYO10, NBEA, NTRK2, OSR2, PCBP3, PDE1A, PDGFRA, PLA2G7, PLIN5, PLXNA4, PNOC, POSTN, PTGIS, PYHIN1, RAB33A, RAMP1, RARRES1, ROBO1, RUNX2, SAMD3, SEMA3G, SERPINE2, SFRP4, SHISA2, SLA2, SLAMF1, SLC25A16, SLC2A5, SLITRK6, SMAGP, SMOC2, SP140, SPP1, SSTR1, SSTR2, STEAP1, STEAP2, SULF1, SULF2, SYNGR1, THBS2, TLCD1, TLL1, TMEM117, TMEM130, TMEM176B, TP53INP1, TPPP3, TRAF3IP3, TRAF5, TRIM2, UBASH3A, VNN1
